Gene lists read by software from the paper's tables and supplementary files (Rummagene). Names were converted to human gene symbols, whatever the organism studied; row order is not kept.

Genes (6): ATP5PF, F2, F3, F5, F7, F8
Column: v1.xml-Table_I-Formulations

Paper: PMC12218905
